Paper: PMC10189092
Gene lists read by software from the paper's tables and supplementary files (Rummagene). Names were converted to human gene symbols, whatever the organism studied; row order is not kept.

Column: mmc1.docx-1-HLA_Locus; mmc1.docx-4-HLA_locus; mmc1.docx-5-HLA_locus
Caption: Supplementary Fig. S1 and Tables S1–S13
Genes (8): HLA-A, HLA-B, HLA-C, HLA-DPA1, HLA-DPB1, HLA-DQA1, HLA-DQB1, HLA-DRB1
